Paper: PMC9714377
Gene lists read by software from the paper's tables and supplementary files (Rummagene). Names were converted to human gene symbols, whatever the organism studied; row order is not kept.

Column: FEB4-12-2122-s005.xlsx-TABLE_S3-Unnamed_2
Caption: PC1 and PC2, resulting in the extraction of 24 miRNAs (Table S2 and Fig. **S3**)  Table S3. 141 human mRNAs with differential expression among hepatobiliary tumors selected by principal component analysis  Click here for additional data file
Genes (139): A1BG, ACKR5, ACTB, ADAMTS7, ADH1C, ADH4, AGT, AGXT, AHSG, ALB, ALDOB, AMBP, ANAPC11, APOA1, APOA2, APOC1, APOC3, APOE, APOH, APOM, AS3MT, ASS1, ATP5F1E, BCR, C11orf96, C1R, C1S, C3, C4B, C5orf63, CALR, CAVIN1, CBS, CCDC66, CD86, CES1, CFB, CFH, COL18A1, CPS1, CYP27A1, CYP2B6, CYP2W1, DCXR, DIABLO, DNM1, ECHDC2, EIF1, EXOSC2, F12, F2, FABP1, FGA, FGB, FGG, FGL1, FOXP4, FTL, FUT6, GAGE2B, GC, GPR155, GPR179, HAMP, HCN2, HLA-E, HP, HPR, HRG, HSCB, IGLL5, ITIH1, ITIH3, ITIH4, KNG1, KRT19, LCE1D, LRRC2, MAP4, MAT1A, MRPS16, MST1, MT1A, MT1B, MT1E, MT2A, MYO1C, NNMT, NPIPB5, ORM1, ORM2, P4HB, PCK1, PDZD7, PEBP1, PLG, PPP6R1, PTK6, PTMS, RAPH1, RBP4, REP15, RNF170, RPA4, RPL19, RPL23, RPL23A, RPL38, RPS18, RPS2, RPS28, SAA1, SAA2, SCARB1, SELENOP, SERPINA1, SERPINA3, SERPINC1, SLC16A12, SLC27A5, SLC35E4, SLC66A1, SMARCA4, SOD1, SPEN, SVOP, TF, TMBIM6, TNRC18, TONSL, TPSG1, TSR1, TST, TTR, TYMP, UGT2B10, UQCRQ, VPS18, ZNF865
